Paper: PMC11486641
Source: Rummagene, which extracts columns of genes from supplementary tables. Genes are given as human symbols even where the study used another organism, and not in the table's order.

Column: Table1.docx-0-Marker
Genes (9): IL17A, LAMP1, CCR7, BCL2, TNF, CD8A, IL2, IL13, CD4
